Gene lists read by software from the paper's tables and supplementary files (Rummagene). Names were converted to human gene symbols, whatever the organism studied; row order is not kept.

Genes (52): ABCB11 AFF3 ALPK1 AOPEP ARHGEF7 ARL17A ATN1 ATP10A CD99L2 CDC14A CDS2 CFDP1 CNPY2 COG8 CTBP2 DNAH6 FARP1 FNBP1 GNB5 GREB1 GTF2IRD2 H6PD HDAC3 HIC2 HLCS KBTBD6 KIF21A KLC1 LSM11 LZTFL1 MAP3K20 MCCC2 MIEF2 NPTN NUCKS1 OCIAD1 PCM1 PLEKHA5 POLR3E PRKCE RBM24 RMDN2 RNF115 RPL27A SVIL TJP1 TMEM101 TPM3 VPS13D WDR4 ZNF207 ZNF665
Column: 1471-2164-10-613-S2.XLS-Down_in_late_stage-Gene_Symbol
Caption: Those **2**  Additional file 2The annotation of probed genes and cDNAs. Complete data of analyzed arrays and clustered genes/cDNAs  Click here for file

Genes (13): ABCB11 ARHGEF7 ATP10A BLTP3B GREB1 KBTBD6 KIF21A LMNTD1 LSM11 NUCKS1 RBM24 TMEM101 USP34
Column: 1471-2164-10-613-S2.XLS-Down_in_late_stage-Ensembl
Caption: Those **2**  Additional file 2The annotation of probed genes and cDNAs. Complete data of analyzed arrays and clustered genes/cDNAs  Click here for file

Genes (23): AGPAT1 AMFR ATP11B C1QTNF1 CERCAM DLGAP4 IGFBP5 KIRREL1 LMO4 MED12 OGT P3H2 PEX5 PLSCR1 PPP1R3E RBM39 RXRB SIGMAR1 SIN3B STX16 THBS1 TNPO2 USP11
Column: 1471-2164-10-613-S2.XLS-Down_in_early_stage-Gene_Symbol
Caption: Those **2**  Additional file 2The annotation of probed genes and cDNAs. Complete data of analyzed arrays and clustered genes/cDNAs  Click here for file

Genes (18): AMFR ATP11B C1QTNF1 CERCAM IGFBP5 KIRREL1 LMBR1L LMO4 MED12 OGT P3H2 PEX5 RBM39 SIGMAR1 SIN3B STX16 THBS1 USP11
Column: 1471-2164-10-613-S2.XLS-Down_in_early_stage-Ensembl
Caption: Those **2**  Additional file 2The annotation of probed genes and cDNAs. Complete data of analyzed arrays and clustered genes/cDNAs  Click here for file

Genes (30): AMZ2 APBA2 APOOL CDKN2A CEP350 CES3 CNTN3 DIMT1 DNAH10 DPPA4 ENTPD3 ERBB4 ESCO2 GPR37 HS6ST3 OTUD7B PLXNA2 ROBO2 SCD5 SEC22B SLC17A1 SLC17A6 SPDYE1 STRBP TLR10 UFC1 VANGL1 VPS33A WTAP ZSWIM6
Column: 1471-2164-10-613-S2.XLS-Up_in_early_stage-Gene_Symbol
Caption: Those **2**  Additional file 2The annotation of probed genes and cDNAs. Complete data of analyzed arrays and clustered genes/cDNAs  Click here for file

Genes (17): APBA2 CDKN2A CEP350 CES3 DNAH10 DPPA4 GPR37 PLXNA2 SCD5 SLC17A6 SPDYE1 TLR10 UFC1 VANGL1 VPS33A ZBED3 ZSWIM6
Column: 1471-2164-10-613-S2.XLS-Up_in_early_stage-Ensembl
Caption: Those **2**  Additional file 2The annotation of probed genes and cDNAs. Complete data of analyzed arrays and clustered genes/cDNAs  Click here for file

Genes (44): ADORA3 ALDOA AQP9 ATG13 CAP1 CAPG CCR1 CD163 CHI3L1 CSTA CSTF1 DOK5 DUSP16 EDEM2 ERBB2 FCGR2A FCGR2B FCGR2C FCGR3B GPS1 KHNYN LPAR5 MRO MRPL52 MSR1 NPAS2 OSBPL2 PDCD10 PHC3 PI3 RAB5IF RCC1L ROMO1 SELENOT SENP2 SLC35E1 SLC9A7 SNX6 TIMM8B TLE3 VSIG4 ZMPSTE24 ZNHIT2 ZNRD2
Column: 1471-2164-10-613-S2.XLS-Up_in_late_stage-Gene_Symbol
Caption: Those **2**  Additional file 2The annotation of probed genes and cDNAs. Complete data of analyzed arrays and clustered genes/cDNAs  Click here for file

Genes (41): ADAM17 ALDOA AQP9 ATG13 CAP1 CAPG CCR1 CD163 CHI3L1 CSTA CSTF1 DOK5 DUSP16 EDEM2 ERBB2 FCGR2A FCGR2B GPS1 KHNYN LPAR5 LYPD6B MRO MRPL52 MSR1 NPAS2 OSBPL2 PDCD10 PI3 RAB5IF ROMO1 SELENOT SENP2 SLC35E1 SLC9A7 SNX6 TIMM8B TMIGD3 VSIG4 ZMPSTE24 ZNHIT2 ZNRD2
Column: 1471-2164-10-613-S2.XLS-Up_in_late_stage-Ensembl
Caption: Those **2**  Additional file 2The annotation of probed genes and cDNAs. Complete data of analyzed arrays and clustered genes/cDNAs  Click here for file

Paper: PMC2810306
